Paper: PMC7302117
Gene lists read by software from the paper's tables and supplementary files (Rummagene). Names were converted to human gene symbols, whatever the organism studied; row order is not kept.

Column: v1.xml-TABLE_1-Unnamed_0
Genes (47): ASF1B ASPM AZGP1 BGN BIRC5 BUB1B CDC20 CDCA8 CDK1 CDKN3 CENPF CENPM CEP55 COL1A1 DLGAP5 DTL ELK1 ELK3 ELK4 FAM13C FLNC FOXM1 GSN GSTM2 KIF11 KIF20A KLK2 MCM10 NUSAP1 ORC6 PBK PCLAF PLK1 PRC1 PTTG1 RAD51 RAD54L RENBP RRM2 SFRP4 SKA1 SRD5A2 TK1 TOP2A TPM2 TPX2 YES1
